Paper: PMC10830689
Gene lists read by software from the paper's tables and supplementary files (Rummagene). Names were converted to human gene symbols, whatever the organism studied; row order is not kept.

Column: DataSheet_1.xlsx-proteinGroups-Gene_names
Genes (40): AZGP1, BAG2, BAG4, BAG5, CCT4, CCT6A, CCT7, CCT8, CUL3, EEF1G, EEF2, ESR1, HSP90AB1, HSPD1, HSPH1, LMOD1, LYZ, MAST1, MKRN2, MRPL16, MT-ATP8, PREX1, RPL15, RPS12, RPS28, RTF2, RUVBL1, S100A8, SBSN, SERPINB3, SNRNP200, SPOUT1, STUB1, SYAP1, TCP1, TGM3, TUFM, TXN, WDR37, YWHAZ

Column: DataSheet_1.xlsx-peptide-Gene_names
Genes (132): ATP5F1C, ATXN2L, AZGP1, BAG2, BAG4, BAG5, CAPRIN1, CCT3, CCT4, CCT6A, CCT7, CCT8, CUL3, DCD, DDX1, DDX17, DDX3X, DDX6, DHX15, DHX9, DSP, EEF1G, EEF2, EIF4A1, ELAVL1, ESR1, FMR1, FXR2, G3BP2, H1-2, HBB, HNRNPA0, HNRNPA2B1, HNRNPA3, HNRNPDL, HNRNPH1, HNRNPU, HSPA1L, HSPD1, HSPH1, IGF2BP1, IGF2BP3, ILF3, KHDRBS1, KHDRBS3, KPRP, KRT18, LCN1, LMOD1, LSM12, LYZ, MAST1, MKRN2, MOV10, MRPL16, MT-ATP8, MYH10, MYH14, MYH9, NPM1, NUCLEOLIN, NUFIP2, PABPC4, PARP1, PCBP1, PCMT1, PGAM5, PREX1, RACK1, RAN, RBM14, RBM15, RBMX, RNMT, RPL10, RPL11, RPL13, RPL15, RPL18, RPL22, RPL23, RPL27, RPL28, RPL31, RPL35, RPL4, RPL7, RPL7A, RPL8, RPS11, RPS12, RPS13, RPS15, RPS16, RPS17, RPS18, RPS19, RPS20, RPS25, RPS28, RPS3, RPS3A, RPS7, RPS9, RSL1D1, RTCB, RTF2, RTRAF, RUVBL1, S100A8, S100A9, SBSN, SERPINB3, SFPQ, SLC25A5, SLC25A6, SNRNP200, SNRPD1, SPOUT1, STUB1, SYAP1, TAF15, TCP1, TGM3, THRAP3, TSLIG3B, TUBB, TUFM, TXN, UBAP2L, WDR37, XRCC5
